Paper: PMC7552595
Source: Rummagene, which extracts columns of genes from supplementary tables. Genes are given as human symbols even where the study used another organism, and not in the table's order.

Column: 13567_2020_850_MOESM1_ESM.xlsx-suppl3-Supplementary_table_3_Interactions_of_the_top_25_proteins_in_PPI_based_on_IFNB1
Caption: on the TapeStation RNA Screentape System (Agilent Technologies, Santa Clara, CA, USA) (Additional file **1**)  Additional file 1. Table S1. RNA quality scores. Table S2. Overview of data processing. Table S3. Interactions of the top 25 proteins in the PPI, based on IFNB1
Genes (25): ACTB, CREBBP, EP300, FOS, HMGB1, IFIH1, IFNAR1, IFNAR2, IRF1, IRF2, IRF3, IRF4, IRF5, IRF7, IRF9, JAK1, JUN, KAT2B, MAVS, RELA, SOCS1, SOCS3, STAT1, STAT2, TYK2
